Paper: PMC11427271
Gene lists read by software from the paper's tables and supplementary files (Rummagene). Names were converted to human gene symbols, whatever the organism studied; row order is not kept.

Column: fnhum-18-1441854.nxml-Table_1-Participant
Genes (15): PSMD1, RPS13, RPS15, RPS16, RPS17, RPS18, RPS19, RPS20, RPS21, RPS23, RPS24, RPS25, RPS26, RPS27, RPS5
